Gene lists read by software from the paper's tables and supplementary files (Rummagene). Names were converted to human gene symbols, whatever the organism studied; row order is not kept.

Genes (10): CEP290 BBS2 PRPF31 RP1 PEX1 NR2E3 RHO USH2A PDE6B PRPH2
Column: ijms-21-00086.nxml--Gene_Mutation
Caption: in the Human Gene Mutation Database (HGMD) or the Leiden Open Variation Database (LOVD) (**Table 3**)  Pathogenicity predictions for the novel missense variants reported in this studyMutationTaster †CEP290PRPF31RHOUSH2A

Paper: PMC6982348
